Source: Rummagene, which extracts columns of genes from supplementary tables. Genes are given as human symbols even where the study used another organism, and not in the table's order.

Genes (10): CCND1 GNAS VEGFA MYC MT2A RFC3 CYP1B1 CYP1A1 CRY2 C3
Column: pcbi.1011207.pdf-9-Gene; pcbi.1011207.s001.pdf-4-Unnamed_0
Caption: Submitted filename: Response letter.pdf  Click here for additional data file

Paper: PMC10313080
